Paper: PMC7838096
Source: Rummagene, which extracts columns of genes from supplementary tables. Genes are given as human symbols even where the study used another organism, and not in the table's order.

Column: fpls-11-598552.nxml--Abbreviation
Caption: were differentially expressed and significantly upregulated under the third day of high lead stress (**Table 3**)  Expression of genes involved in the core region of ERQC system in Chlamydomonas reinhardtii under the third day of lead stressCNXCRTGIGIIAGIIBUGGTPDI1PDI2PDI3PDI4PDI5PDIA1PDIA6PDIx
Genes (9): CANX, GANAB, P4HB, PADI1, PADI2, PADI3, PADI4, PDIA6, PRKCSH
